Paper: PMC8387472
Gene lists read by software from the paper's tables and supplementary files (Rummagene). Names were converted to human gene symbols, whatever the organism studied; row order is not kept.

Column: 41467_2021_25415_MOESM13_ESM.xlsx-Supplementary_Table_11-Unnamed_6
Caption: U2OS and HCT-**11**  Supplementary Data 11
Genes (5): CCR5, LDLR, APOB, MMACHC, APOBEC3B

Column: 41467_2021_25415_MOESM9_ESM.xlsx-Supplementary_Table_7-Unnamed_13
Caption: Of the >8000 reported pathogenic 1-bp deletion mutations, the inDelphi U2OS-trained model predicts that **7**  Supplementary Data 7
Genes (1551): PRPH2, SLC4A4, FOXE3, TSC2, EPG5, ETFA, PHKA1, SPAST, FANCD2, SATB2, HSPG2, DAG1, ARID1B, BRPF1, TWIST2, PDE6A, CLCN1, TCOF1, EFNB1, F10, LPIN1, SLC34A2, COL4A5, ATP6V0A4, SLC30A10, ZIC2, ATP6V0A2, ADNP, STAR, CNGB3, RERE, STAG3, TYMP, F7, SPRY1, GRIN2A, EPHB4, FAS, NAGPA, ODAD1, ARMC5, IL10RA, PDX1, AK2, KISS1, LCT, TNR, PIEZO2, UNC80, MAFB, TMC1, RP1, PKD2, DSP, F5, HAND1, FAM20A, CEP290, ADIPOR1, NRG1, TJP2, SURF1, DCX, GLDN, LEMD3, CDKN1C, SYTL2, LRP2, TMEM138, FOXC1, SERAC1, EXT2, BRIP1, ATP1A3, ADAR, SPTB, ZFP57, SMPD1, XPC, COQ2, CDC45, TMPRSS6, DPYS, EPM2A, IGHMBP2, LPAR6, RPS26, TP63, MIP, CYP7B1, CRYBB1, SLC9A6, SOX2, NBN, LMBRD1, PCDH19, FREM1, AMH, ASPM, HLA-C, MTR, NPR2, INVS, CLDN14, DCN, APOA1, LMAN1, KAT6B, POMT2, CHRND, PLA2G5, CEACAM16, RASA1, GNE, MCCC1, NIPBL, BRCA2, RNF216, MTTP, WDR35, PORCN, PLXNB1, FBXW7, TERT, CTRC, TRPM1, TMEM126B, MYCN, IGFBP7, SGCD, SETBP1, LIPH, CNGB1, LPL, ERCC6, CFAP410, B3GALNT1, ESR2, CNGA3, DMD, TFAP2A, CLCN7, VPS13B, SCNN1B, SLC19A3, ITGB2, CREBBP, TGFB2, UMOD, RAD51C, MPV17, COLEC11, KIT, ZC4H2, P2RX5, ABCA7, CLCNKB, B4GALNT1, MPDZ, GUCY2D, OPTN, KLHL7, MFRP, MLYCD, MERTK, XYLT2, PRPH, LDLRAP1, USH1C, COL10A1, TTN, LZTR1, EZH2, LRP4, PKP1, SLURP1, KLHL40, KCNQ2, APOC2, PKHD1, TRPS1, IL13, SPATA7, MESP2, POC1A, TH, LAMC2, CACNA1A, EFHC1, SERPING1, ARSA, TLR9, ADRB2, TBX1, ACADVL, KISS1R, SCN1A, GFER, F13A1, PGAM2, ROBO3, KRT14, SLC20A2, PKLR, RLBP1, CRB1, ARX, SLC28A1, SMN1, ERCC5, SLC2A2, PTPN11, DOCK8, RMND1, TNNT2, CLN3, MME, ACTN2, HMBS, KRT1, PPT1, MPDU1, ABCA3, LOXHD1, ROGDI, CACNB2, PRKAR1A, TBK1, TCTN2, CDKL5, SLC34A3, FECH, ROM1, PCSK9, TGM1, GP1BA, DUOX2, PQBP1, GALNT18, SLX4, CEBPA, ENAM, TANGO2, MLC1, TG, C8B, RNASET2, ALDH5A1, FGFR1, ASXL1, EXO1, COL5A2, PCBD1, ASXL3, RAD51D, RPH3AL, TECTA, CSF2RB, MPL, GLI2, NFKB2, HIVEP2, NEB, PPARG, KY, ARHGEF2, HBB, THRA, PRSS1, FKRP, PEX16, GATA2, OPHN1, LTBP2, SNX14, AIRE, CPS1, GNAI3, KDM5C, FGF14, BAG6, FANCG, FLCN, TWIST1, KLF4, FOXN1, ACE, PHEX, GBA1, NCF2, CCDC30, ATP7B, TRIOBP, TTPA, RP9, PRX, PMM2, ZMYND11, SIGLEC11, CD46, EMD, RAF1, ACTL6B, SUN5, TSPAN12, MVK, CP, MYH2, CCDC82, COL3A1, TBR1, LMNA, DVL1, ILDR1, WDR90, IKBKG, TTC21B, MYH11, CCDC40, CKAP2L, GATA6, CLU, SLC3A1, POLG, ALDOB, HMGCL, DNAAF2, DYNC2H1, PKP2, FLNB, UGT1A4, ARG1, PLA2G6, ZNF469, PTHLH, FANCC, CRYGC, BCAT1, GCK, TNNI3, FMO2, ANO10, MKS1, SLC38A8, C7, PALB2, SFTPB, C1QB, VCL, KANSL1, CD177, LAMP2, PITX3, NKX2-2, MYT1L, EIF2B4, FLNA, GNPAT, TP53, DMRTA2, NNT, SPG21, LAMA5, NR5A1, HSD11B2, CYP21A2, PKM, PMS2, APC, AR, C1QA, TTLL5, HDAC8, VIRMA, AMPD2, SLC24A1, HADHB, CSMD2, TPM1, PEX10, NHS, CD19, AAAS, MPO, CAPN3, ZHX3, SEPSECS, MRAP, PROS1, COQ8A, OCA2, CDH1, DMBT1, FUT1, SLC5A1, AGT, LIG3, CPAP, CHD8, PGM1, LAMA2, KLHL3, FCGR3A, SCARB2, SLC27A4, KLF1, ITK, KCNH2, PITX2, CLPP, SPATA13, SMCHD1, NPHS2, CACNA1S, RIMS1, IL7R, CPT2, MEN1, EBP, LRBA, KMT2A, BFSP1, L1CAM, TP53BP1, VWF, PLG, STXBP1, HBD, FANCF, MSH2, ACOX1, ATP2C1, TNFRSF13B, CTSA, TMEM67, CDH23, CASR, NAGLU, ALX4, CRTAP, DES, AICDA, ATM, TBX6, COL4A3, MCM3AP, KRT83, LMX1B, MAN2B1, MEF2A, CAV1, CEL, MTMR2, DNMT3B, HSPB1, LTBP3, RECQL4, POMP, FKBP10, OTULIN, RAI1, ZMPSTE24, PEX19, TCF20, PAPSS2, RS1, DICER1, CYP1A1, CHAMP1, SLC2A1, POLH, APOA5, OGG1, IRF6, ITGA3, NTRK1, TUBA4A, FMO3, SLC25A4, EPO, DNAH5, PEX12, KMT2C, CRX, SCN9A, LCA5, SLC30A2, ADAMTS13, GCH1, SQSTM1, GLO1, NSD1, DCLRE1C, BUB1, PRKN, IFNGR1, NBEAL2, SGCB, KATNB1, FAM161A, AGA, MTO1, CABP4, ZIC3, IFNGR2, VAV3, CDKN2A, ANTXR2, POLL, ADA2, SLC25A15, GNPTG, HOXA10, NF2, PSPH, APOM, RHAG, ACAN, PCDHB4, CHD7, GLUD1, CLDN1, PCARE, CDHR1, LIG4, EIF2AK3, WRN, TNFAIP3, ROR2, ANOS1, KAT6A, LRRC46, EXPH5, CACNA1F, ALOX12B, H6PD, NLGN4X, SYNE1, KIF26B, NECTIN1, WFS1, GLYCTK, SLC13A5, FIG4, RBCK1, AMER1, EPCAM, RPGRIP1, RXYLT1, FHL1, GHRHR, MC4R, GP9, RCBTB1, KIF11, TRNT1, MYH9, TBX2, TBX22, HBA2, AXIN2, SLC4A11, MYL2, TGM2, TSC1, SETD2, RET, SERPINB8, ERCC3, AGL, GNAS, MSH6, LAMC3, CYP1B1, HSD3B2, SOX10, IDUA, KCNA5, SCARF2, TMC6, OBSL1, CLDN16, SAMHD1, CCR5, SPINK5, WAS, EIF2AK4, MSH3, EVC2, RAD50, RPL11, DNASE1L2, CLN5, HYAL1, FOXG1, RSPH4A, BRWD1, RPE65, SORL1, LAMB3, ATP2A1, KRT16, TCF4, PTCH1, CEBPE, IGFALS, DEPDC5, ACTA1, TPP1, SERPINA1, CD55, AHDC1, AURKC, WDR62, HGD, FBN1, RIN2, SLC17A5, POGZ, SUCLA2, TONSL, ADCY5, THRB, FRMPD4, SLC19A2, SETD5, MPLKIP, PHOX2B, SLC12A3, PLEC, ADSS1, CTC1, SH2B1, POU4F3, RPGRIP1L, FBLN1, GALC, CD36, TGFBR2, BBS1, RAD52, UBR1, PANK2, HOXC13, FGD1, GDAP1, SH3TC2, RNF135, SGSH, MYOC, SLC6A19, GHR, HSD17B4, LAMB4, MYO15A, STK11, MYO6, NAGS, DSG1, ADAM10, GLDC, CSF1R, UGT1A1, SDHC, SEC23B, SALL1, SOX9, SYNGAP1, RAB27A, CCNO, MAN1B1, GAA, ADGRG1, NKX2-1, VHL, BBS7, CYP17A1, TGFB1, GRHPR, HOXD13, RPS19, BEST1, BPNT2, OCRL, ANK1, ARID2, GALNT3, NPRL3, GLMN, FANCA, GPIHBP1, DDC, SMAD4, PJVK, GRN, KMT2E, CHRDL1, BCKDHA, TBX5, P3H2, SLC9A3, CASK, CANT1, NOTCH3, PROM1, FGF3, GSDME, C19orf12, TMPRSS3, TYR, TBL1XR1, HBA1, CNTNAP2, AQP2, GM2A, SLCO2A1, C6, MKKS, CHST6, FZD6, FOXH1, SCN2A, BMPR2, F12, RAB39B, ALDH3A2, CDK4, PHF8, G6PC1, ADIPOQ, EPB42, COL11A1, TULP1, SPRED1, MBOAT7, HSD17B3, LARS2, ABRAXAS1, HOGA1, PTEN, ERCC4, VPS13A, DPM1, OTOG, TFR2, COL5A1, LGI1, DNASE2, MUTYH, MMP21, CUL7, PXDN, SGCA, NFU1, GLA, FOXP1, KRT10, SLC5A2, RP1L1, UNC13D, HPS6, FOS, PRRT2, FOXP4, DCAF17, DLG3, TCN2, PDHX, SDHB, NMNAT1, FUS, ACAD9, GJB1, NDUFS1, PPOX, EFTUD2, RGS7, MYO5B, LEP, SIX5, MED13L, POLE, MFSD8, SON, APOB, SH3BP2, KCNQ4, TACR3, SOD1, TBX18, ZNF462, PRG4, RNF213, SHH, KCNV2, RAB3GAP1, DVL3, SPART, DNAJC21, FA2H, MNX1, RUNX2, ETFB, PRF1, PHYH, LCK, LRTOMT, STK36, SLC14A1, PAX6, BPTF, POFUT1, HR, GNS, LRP5, IFT140, INPPL1, WHRN, MSX1, FREM2, PAX9, PTH1R, CEP78, NR2E3, MMAA, CACNA2D4, DYSF, FANCB, G6PC3, TPO, PCDH15, DOK7, EIF2B5, FGG, PDLIM3, GPSM2, CNNM2, ADAM9, MEOX1, CCN6, FKTN, IL10RB, GP1BB, ABRAXAS2, AGPAT2, SLC18A2, ANK2, CLN6, MICOS13, LAMA3, DDHD1, GH1, RHD, EDA, NAP1L2, NCF1, GFM1, SLC35A2, CD40LG, PTF1A, FLVCR1, MMACHC, ABCB6, MMP1, POLR1C, SMARCAL1, EEF1D, BAP1, FZD4, APTX, ADAMTSL4, FOXP3, TLK1, ZEB2, TUFM, SLC26A2, TCAP, B3GALT6, MYO7A, FBP1, ZBTB18, NEXN, AKR1D1, SETD1A, SLC6A5, ADCY9, PEPD, ITGA7, NDP, BTK, SRCAP, RRM2B, MMUT, CLCN2, DBH, PCNT, FOXL2, SI, SLC5A7, SPG7, HTRA1, RPGR, PDE6B, BRF1, UTP6, SIN3B, GNPTAB, MPZ, CRYAA, SUOX, CCM2, RELN, TPRN, FRAS1, PMP22, NYX, KIF7, AGMO, GCDH, KNG1, PDCD10, COL6A2, KCNJ1, MMP2, DBT, PCCA, CYBA, AMT, MAGT1, SLC22A5, MAP3K6, PINK1, SPG11, ABHD5, NFIX, SUCLG1, ABCA1, NPHP1, TIMM8A, NGLY1, F9, TUSC3, REST, NPHS1, SGCE, ABCC6, VDR, TACSTD2, TCIRG1, MLPH, COL7A1, CYP3A43, BLM, MRPL3, COL17A1, PROC, IDS, PIGO, NEUROD1, CC2D2A, ZMYND10, CSRP3, MTRFR, FGA, OAT, FANCL, PEX6, ALDH4A1, RPL35A, PHF2, MYL4, MYH14, C1QC, CDSN, PHGDH, AAGAB, HGSNAT, VPS33B, IL12RB1, HLCS, FXN, CYP19A1, CERKL, USH2A, ZEB1, PDCD1, DNHD1, TBC1D24, GJC2, PDZD7, COL11A2, CPT1A, CLN8, CETP, GCM2, EYA1, CFH, GPI, CTNNB1, LTBP4, ZC3H4, GNRH1, NCAPD3, HEXB, UROS, TNXB, SDCCAG8, MLH1, SERPINA6, SMARCA4, HNF1B, CPLANE1, TBXT, ANKRD11, PNPO, NR4A2, NR2F1, ELOVL4, UROD, SREBF1, OFD1, ADAMTS17, ENG, FABP7, IFT54, NF1, ATP8B1, PAH, DYRK1A, SFXN4, PTCHD1, RFXAP, MYH7, BAG3, SLC26A3, SERPINA7, CHD2, C3, ADGRV1, GSN, MID1, LAMA1, HPS4, CYP4V2, SLITRK1, GALNS, GAMT, CPOX, IMPG2, NFKB1, THAP1, G6PD, SERPINB6, VSX2, BMPR1A, HNF1A, KRT5, ABCA12, PPM1D, MASP1, ABCG5, GBE1, CYP24A1, SLC12A1, CD70, TMEM231, BBS2, POMGNT2, AIP, SERPINF1, GDF5, CHM, BCOR, MATN3, AARS2, FLAD1, DCC, WAC, OBSCN, HNF4A, ASL, NR0B1, KRIT1, CWF19L2, PMS1, HAX1, GATA1, ITGA2B, PHKB, RECQL, ALG12, PHIP, TINF2, TWNK, NKX2-5, POMT1, ABCB11, PLEKHG5, CHRNE, SLC39A4, COL13A1, ABCG8, SLC35D1, FH, DSC2, USH1G, LAMB2, IQCB1, DGUOK, MCFD2, VPS13C, TECPR2, RPS6KA3, USB1, FYCO1, RASSF5, QDPR, MITF, KMT2B, GATA3, HSD3B7, SETX, INIP, ECEL1, COQ8B, UNG, OPLAH, IFT172, COG5, CYP27A1, HLA-A, INS, RDH12, MEGF10, RTTN, BCL2L11, WT1, CNKSR1, LGALS13, GRM6, CELA1, CHST3, FOXF1, NPHP4, HTR1A, ADA, COLQ, DMP1, GRXCR1, HFE, C4B, DNAI1, ILK, BLOC1S3, AHI1, PSEN1, MAGI2, SZT2, GPC3, DGKE, CSPP1, GRHL3, BRCA1, CDC73, TYRP1, SCN5A, WDR73, CLCN5, AP3B1, EFEMP2, MFN2, DHCR7, GJB6, NUP93, SLC4A1, APOE, TCF12, TUBA1A, FLT4, IGF1R, AVPR2, SLC16A2, KCNQ1, OSGEP, SIX3, NLRP1, HJV, TREX1, AVP, MEF2C, GPRC5A, CYP2C8, RPS17, UNC119, GDI1, CSF3R, SELENON, SMC1A, NOTCH1, GPR179, BSCL2, BMP1, CBS, MYBPC3, INPP5E, KMT2D, PYGM, OTX2, POLR1D, ALB, GMPPA, SLC25A13, SMAD3, POLR3B, CRYGB, CWF19L1, DOCK7, TTC7A, XIAP, POU3F4, DNAJC19, SYCP3, EXT1, ANO5, CYP11B1, ARCN1, ATP2A2, ANGPTL3, PROK2, RAPSN, LAMB1, SDHD, ABCA4, GALK1, GLB1, RPL5, GFAP, GJB2, ALDH1B1, TMEM70, TRIM37, FERMT1, PTPRJ, APOBEC3B, NEU1, STXBP2, AUH, FAM47A, ELN, BIN1, MAX, LHFPL5, ECM1, FOXC2, CFC1, TGM5, F8, DSG4, SRD5A3, ATP7A, CAT, AK1, CYP11B2, TRIO, BBS12, PCOLCE, JAK3, SACS, TNFRSF11B, COL2A1, SUFU, CYLD, MICB, TBCE, TMEM127, AMELX, ZNF423, ASPA, CPA1, NOTCH2, DNMT3A, PNPLA1, SLC25A20, PCCB, PRODH2, ABCD1, PCYT1A, RB1, AMN, SP110, MKRN3, ASXL2, TREM2, LCAT, SALL4, ELANE, OCLN, KEL, ABCB4, ITGB3, EIF2B2, SLC7A9, NLRP7, KCNJ10, TSPEAR, GALT, CD3E, GYPC, COL6A1, FAT4, PEX1, POMC, NEXMIF, ELMO2, SRY, NHLRC1, JAG1, SLC29A3, PHLDB3, CDH3, SF3B4, DLL3, ALDH7A1, F11, PIGP, CDK5RAP2, LIPA, AGK, FSHB, FRRS1L, CRLF1, PAX3, PKD1, PROKR2, ATOH7, LDLR, SLC19A1, SLC2A10, RP2, LYST, MLH3, STRC, GUSB, CTSF, CRYAB, MSX2, KLK4, GALNTL5, POR, SRD5A2, PCSK1, DPYD, FLG, POLR3A, SLC7A7, PDE6C, ARHGAP32, SUMF1, BCKDK, SBDS, SLC45A2, STARD9, CACNA2D1, SH2D1A, CA2, MTHFR, GLIS3, TBX3, PLEKHG7, OTOA, NPC1, FUCA1, TGFBI, SLC26A4, NCSTN, CAVIN1, IQSEC2, SP7, ARHGAP31, COL6A3, HEXA, CUBN, PSENEN, FBXL4, GLRA1, ARSB, WDR45, SMARCB1, AIPL1, XPA, EGLN1, PRPF31, PEX2, NDUFS4, D2HGDH, ACVRL1, CHEK2, VIM, ZFYVE26, DLX4, RTN2, FGB, POMGNT1, DDX3X, SIL1, PEX7, RDH5, TYROBP, DIAPH1, DHODH, FRMD7, UBE3A, RHO, ATP6V1B1, EVC, ASS1, RYR1, LRAT, HPGD, RYR2, HADH, CC2D1A, GYG1, SHOX, SDHA, GPR143, ADCY10, PYCR1, HPS1, ACADM, P2RY12, DNM1, MTM1, COL1A1, NRL, PSAP, SLC35C1, SERPINC1, BTD, ANGPTL4, IL2RG, PTPN1, PBX1, NOG, DNAAF1, AQP1, CYB5R3, PDE4DIP, ALS2, TTC8, RAG2, EDAR, PHKA2, LRRC52, CFTR, RFC1, COL4A4, ITGB4, MECP2, CYP4A22, CORO1A, NRXN2, OTC, HPS5, NPC2, PNPLA2, FERMT3, A4GALT, FN1, SMPX, RD3, MC2R, HLA-B, CNNM4, FAH, GLI3, PCGF2, MMAB, CYP27B1, REEP1, CYP4F22, CTSC, FASLG, TMC8, MAGEL2, RAG1, PSEN2, PTPRQ, CYB5A, STAT5B, BBS4, PLP1, THPO, CNTN2, BBS5, AP4M1, PLCE1, KATNIP, P3H1, RPS27, LIPG, RUNX1, EP300, GRIN2B, SERPINF2, OPA1, GJA1, SLC6A8, KIF5A, EYS, CYBB, CAPN1, FLNC, HPRT1, HNRNPU, SGCG, SCNN1A, PEX26, FTSJ1, COL1A2, XDH, ALPK3, EPHA2, DCXR, OPA3, MOCS1, PRKCSH, NR3C2, ALPL, STX11, ERCC2, NOBOX, CTNS, LBR, IVD, FGFBP1, STRA6, ETHE1, GATA4, XK, PROP1, COQ6, TGFB3, CACNB4, HADHA, BBS10, ABCC8, AGXT, PLOD1, ACP5, OTOF

Column: 41467_2021_25415_MOESM11_ESM.xlsx-Supplementary_Table_9-Unnamed_8
Caption: mESCs containing the SaCas**9**  Supplementary Data 9
Genes (11): CDC73, HSD17B4, NSD1, SLC26A4, APC, BRCA2, NF1, CFTR, DMP1, SPG11, STK11
